Gene lists read by software from the paper's tables and supplementary files (Rummagene). Names were converted to human gene symbols, whatever the organism studied; row order is not kept.

Genes (84): CXCL8, CCL7, CXCR5, CCL24, XCL2, CCR2, CMTM4, CCL3, ACKR1, CCL28, XCL1, CCR4, CCL11, CXCR3, CCL26, CXCL14, TNF, CCR10, IL16, CXCL11, CCL22, CCR7, CCL8, CCL4, TLR4, CXCL12, CXCR2, CCR3, IL1B, CXCR6, CCL1, CCL18, HIF1A, CCL2, CCL14, CXCR1, CCL21, CMTM3, SLIT2, XCR1, CXCL13, C5AR1, ACKR3, CCR8, CXCL5, CXCL1, CCL16, ACKR2, CCL20, CKLF, CXCL6, CXCL2, ACKR4, CCL13, CCL5, CCR1, CCL23, CCRL2, PF4V1, CXCL9, CCL15, CCR9, CCL17, TYMP, CXCR4, CMTM1, CX3CR1, CCR5, TLR2, CCL27, IL4, CMKLR1, CMTM2, CXCL3, CCR6, GPR17, CXCL16, CCL19, FPR1, C5, PPBP, CXCL10, CX3CL1, CCL25
Column: jcav12p7158.nxml--Gene
Caption: a series of chemokines and their receptors such as CCL2, CXCL5, CXCL12, CCL4 (Table **3**)  Chemokines and Receptors RT2 Profiler PCR Array of SW480-GOLM1 vs SW480 -controlCCL2CXCL5CXCL12CCL4CXCL2CCR7CCL5CCL22CCR9ACKR1CCR4CXCR4CCL26ACKR4CX3CR1IL16CCR8CXCL9CKLFCCL20CXCR3CCL19CXCL10CXCL14ACKR3PPBPCCR2CMTM2TLR4CCR10CXCL6CMTM3CCL24CCL25CCL27CCL14CCR5CCL11CCL15CCL13CXCR2TLR2CXCL13CXCL3CXCL1CCR3CCL1CXCR1CXCL11SLIT2CCRL2CCL7IL1BCXCR5CCL8CCL21TYMPCCL23CMKLR1CCL3GPR17PF4V1CXCL16ACKR2TNFCCL28CCL16C5FPR1CMTM1CCR1CCL17XCL1C5AR1XCR1CCL18CMTM4IL8XCL2CCR6CXCR6HIF1ACX3CL1IL4

Paper: PMC8558645
